Source: Rummagene, which extracts columns of genes from supplementary tables. Genes are given as human symbols even where the study used another organism, and not in the table's order.

Genes (116): NFIL3, FOXH1, NFIC, FOSL2, USF2, SOX9, ESRRA, NR3C1, NR2F1, STAT3, PAX5, ARID3A, CTCF, FOXD1, SRF, FOS, ESR1, FEV, MAFF, GATA3, IRF2, ELK1, RUNX1, MAX, RREB1, TFAP2C, PRDM1, FOXP2, HNF1B, EBF1, E2F3, MEF2C, PPARG, AR, PBX1, POU2F2, KLF5, JUNB, CREB1, ZNF263, FOXO3, SREBF1, THAP1, NHLH1, DUX4, HNF4G, E2F4, RFX2, SP1, SP2, FOXI1, SOX10, HNF1A, USF1, JUND, ZNF354C, MEF2A, FLI1, HOXA5, CEBPB, CEBPA, NR2C2, NFYA, FOXC1, TEAD1, HLF, FOSL1, TFAP2A, ESR2, ZBTB33, TCF7L2, ELF1, NFYB, EHF, BRCA1, SPIB, GATA2, FOXL1, SREBF2, NRF1, RELA, EGR2, REL, TBXT, FOXA1, ZEB1, MAFK, ELF5, E2F1, INSM1, TP53, RFX5, NFATC2, IRF1, JUN, NKX3-1, REST, CDX2, YY1, FOXF2, RUNX2, NFKB1, TP63, GABPA, E2F6, ELK4, PLAG1, FOXP1, STAT1, HNF4A, EGR1, TBP, NR4A2, HSF1, SRY, HINFP
Column: pone.0184185.s003.xlsx-Motif_analysis-Target_ID
Caption: for consensus motifs that could be involved in the regulation of low pH-stimulated genes. **S3 Table**  Sequences that possibly coincided with known motifs.Consensus motifs that could be involved in the regulation of low pH-stimulated genes were searched by the motif-analysis. Any sequences that were possibly coincided with known motifs were listed.(XLSX)  Click here for additional data file

Paper: PMC5578634
